Paper: PMC8635235
Gene lists read by software from the paper's tables and supplementary files (Rummagene). Names were converted to human gene symbols, whatever the organism studied; row order is not kept.

Column: fphys-12-767684.nxml--Differentially_expressed_genes_associated_with_melatonin
Caption: with Venn Diagram showed 35 common elements between “Hypertension” (Table 1) and “Melatonin,” see **Table 4**  Correlation of vascular smooth muscle contraction pathways modified by hypertension and melatonin supplementationPPP1CCRHOARAMP1RAMP2RAMP3
Genes (20): ACTA2, ACTG2, ADCY1, ADCY2, ADORA2A, ADORA2B, ARAF, ARHGEF1, ARHGEF11, ARHGEF12, BRAF, GNA11, GNA12, GNA13, GNAQ, GNAS, JMJD7-PLA2G4B, RAF1, ROCK1, ROCK2

Column: fphys-12-767684.nxml--Unnamed_1
Genes (20): ADCY3, ADCY4, ADCY5, ADCY6, ADCY7, ADCY8, ADCY9, ADRA1A, ADRA1B, ADRA1D, AGTR1, AVPR1A, AVPR1B, CACNA1C, CACNA1D, CACNA1F, CACNA1S, CALCRL, CALD1, CALM1

Column: fphys-12-767684.nxml--Unnamed_2
Genes (20): CALM2, CALM3, CALML3, CALML5, CALML6, EDNRA, GUCY1A1, GUCY1A2, GUCY1B1, IRAG1, ITPR1, ITPR2, ITPR3, MAP2K1, MAP2K2, MAPK1, MAPK3, MYL6, MYL6B, MYL9

Column: fphys-12-767684.nxml--Unnamed_3
Genes (20): MYLK, MYLK2, MYLK3, MYLK4, NPR1, NPR2, PLA2G1B, PLA2G2A, PLA2G2C, PLA2G2D, PLA2G2E, PLA2G2F, PLA2G3, PLA2G4A, PLA2G4C, PLA2G4D, PLA2G4E, PLA2G4F, PLA2G5, PLA2G6

Column: fphys-12-767684.nxml--Unnamed_4
Genes (20): KCNMA1, KCNMB1, KCNMB2, KCNMB3, KCNMB4, KCNU1, PLA2G10, PLA2G12A, PLA2G12B, PLCB1, PLCB3, PLCB4, PRKCA, PRKCB, PRKCD, PRKCE, PRKCG, PRKCH, PRKCQ, PTGIR

Column: fphys-12-767684.nxml--Unnamed_5
Genes (15): PPP1CA, PPP1CB, PPP1CC, PPP1R12A, PPP1R12B, PPP1R12C, PPP1R14A, PRKACA, PRKACB, PRKACG, PRKG1, RAMP1, RAMP2, RAMP3, RHOA
